Paper: PMC10906527
Gene lists read by software from the paper's tables and supplementary files (Rummagene). Names were converted to human gene symbols, whatever the organism studied; row order is not kept.

Column: main.nxml-Table_2-Target_Gene
Genes (15): CAT, FTH1, GPX1, GPX3, GPX4, GSTT1, HMOX1, SELENOK, SELENOS, SELENOT, SELENOW, SLC7A11, SOD1, SOD2, TERT
